Gene lists read by software from the paper's tables and supplementary files (Rummagene). Names were converted to human gene symbols, whatever the organism studied; row order is not kept.

Genes (82): SLC38A11, SSPN, YAP1, ADAMTS5, AMH, ABCC2, TSLIG3A, MAPRE1, RNF43, PPARG, SOD2, MC4R, SOX6, PRKCH, OR4C13, GREB1, ZBTB16, ADD2, MAF, FRS3, LHX9, ZNF728, HEATR3, HMGA2, FGFR1, REPS2, GLCCI1, CDH10, DENND1A, MOV10L1, BMP4, CUX2, TTC28, TOPAZ1, KDR, FOXP2, PLEKHM3, RHBDL2, INSR, ZNF518A, PROX1, STAG1, MSH6, CHEK2, KCNB1, ARID3A, JAG1, FSHR, THADA, CALCRL, SMOC2, TMEM150B, TOX3, MRPS22, ZNF283, MYO10, ADCY5, KHNYN, INHBB, ERBB4, FSHB, TCEA3, HHAT, CCND2, ZNF789, ZNF850, FTO, GTF3C2, EXD3, ARSD, CKAP5, TMEM214, POM121L12, HLA-B, LHCGR, ID4, KIF15, PPARGC1A, GIPR, KCTD9, GLDN, FAM204A
Column: v1.xml-TABLE_1-PMOS_locus

Genes (23): MOV10L1, HMGA2, ZNF518A, TSLIG3A, STAG1, ARID3A, ABCC2, TMEM150B, PPARG, MSH6, THADA, ZNF789, CHEK2, TCEA3, GIPR, SOX6, YAP1, FSHB, CUX2, INHBB, GREB1, GTF3C2, LHCGR
Column: v1.xml-TABLE_2-PMOS_locus

Paper: PMC13726390
